Paper: PMC9976396
Source: Rummagene, which extracts columns of genes from supplementary tables. Genes are given as human symbols even where the study used another organism, and not in the table's order.

Column: 12859_2023_5186_MOESM2_ESM.docx-0-Gene_Name
Caption: markers in small gene panels, commonly used scripts such as mSINGS [19] and MSIFinder [**2**]  Additional file 2. Supplementary information
Genes (29): MSH6, ARHGEF12, EML4, SULF2, DOCK3, CDK4, DIDO1, BTBD7, KMT2A, NOMO1, KDM6A, DDX59, FLT1, KIF5B, TGFBR2, ACVR2A, NF1, PTPRD, SEC31A, SMARCB1, RNF43, MRE11, BCL2L11, ATM, GRIN2A, RYR3, DEFB105A, PIP5K1A, DEFB105B
